Paper: PMC12523342
Gene lists read by software from the paper's tables and supplementary files (Rummagene). Names were converted to human gene symbols, whatever the organism studied; row order is not kept.

Column: animals-15-02832.nxml-Table_2-Gene_Symbols
Genes (13): ABCA1 BCO1 BCO2 CD36 CYP1A1 CYP27B1 GPX1 NFE2L2 NPC1L1 RBP4 SCARB1 SLC27A2 SOD2
